Paper: PMC8739177
Gene lists read by software from the paper's tables and supplementary files (Rummagene). Names were converted to human gene symbols, whatever the organism studied; row order is not kept.

Column: ECAM2021-4862164.nxml--Gene_symbol
Caption: according to degree value were TP53, IL6, ESR1, AKT1, and AR, as shown in **Table 2**  Topological parameters of the core targets in PPITP53ESR1IL6AKT1AR
Genes (5): AR, TP53, ESR1, AKT1, IL6
